Source: Rummagene, which extracts columns of genes from supplementary tables. Genes are given as human symbols even where the study used another organism, and not in the table's order.

Genes (38): MMP2, FXYD5, CD44, MMP1, MMP3, CCL2, TLR2, MCAM, IL6, PTGS2, EPHB2, MMP7, S100A4, CXCR4, STAT4, TUBA4A, MET, CCNB1, MMP10, KISS1R, IL18, ACKR1, ETV4, SERPINE1, CCN4, TIMP4, CCNA2, TMPRSS4, FGF2, RECK, KDR, PSCA, GNRH1, CD82, PPP1R1B, SERPINB5, TWIST1, E2F2
Column: 13287_2017_Article_579.nxml--Gene_name
Caption: Multiplex protein analysis (Table **2**)  Changes in the protein expression levels of ADSCs and BRCAs/pBRCAs in co-culture compared to monocultureCo-culture of ADSCs and EVSA-T cell lineCCL2EMMPRINHGFIL-6IL-7IL-8MMP-1MMP-2MMP-3MMP-7MMP-9MMP-10VEGFCo-culture of ADSCs and MCF-7 cell lineCCL3CCL5CXCL10EMMRPINEotaxinG-CSFGM-CSFIL-4IL-5IL-10IL-12IL-13IL-1RaINF-αCo-culture of ADSCs and MDA-MB-231 cell lineCo-culture of ADSCs and SK-BR-3 cell linebFGFCo-culture of ADSCs and ZR75-30 cell lineCCL4INF-γVEGFACo-culture of ADSCs and primary BRCAsCXCL-9CXCL-10EGFIL-1bIL-2IL-15IL-17IL-2RINF-yTNF-α

Genes (24): IL7, IL5, MMP9, IL2, MMP10, CXCL10, MMP7, CCL4, IL4, IL17A, BSG, IL15, VEGFA, IL6R, IL6, EGF, IL13, MMP3, IL10, HGF, CCL5, CCL2, MMP2, CCL3
Column: 13287_2017_Article_579.nxml--Protein

Paper: PMC5445287
